Paper: PMC11609124
Source: Rummagene, which extracts columns of genes from supplementary tables. Genes are given as human symbols even where the study used another organism, and not in the table's order.

Column: 10565_2024_Article_9951.nxml-Table_2-m6A-RRE_involved_in_diseases
Genes (9): ALKBH5 IGF2BP2 IGF2BP3 METTL14 METTL16 METTL3 WTAP YTHDF1 YTHDF2

Column: 10565_2024_Article_9951.nxml-Table_2-Target
Genes (11): AKR1B10 ALDOA FDX1 FOXO3 FOXP3 GLUD1 LDHA NREP PDK1 PGK1 TFRC
